Paper: PMC12425981
Source: Rummagene, which extracts columns of genes from supplementary tables. Genes are given as human symbols even where the study used another organism, and not in the table's order.

Column: fnins-19-1647513.nxml-Table_1-Subject
Genes (19): RPS27, RPS5, RPS16, RPS23, RPS13, FAU, HTR1E, RPS26, RPS21, RPS18, PSMD1, RPS17, RPS15, RPS28, RPS25, RPS29, RPS19, RPS24, RPS20
